Paper: PMC10808746
Source: Rummagene, which extracts columns of genes from supplementary tables. Genes are given as human symbols even where the study used another organism, and not in the table's order.

Column: fnmol-16-1334370.nxml-TABLE_1-Member
Genes (15): MCOLN1, MCOLN3, PKD2, TRPA1, TRPC6, TRPM1, TRPM2, TRPM3, TRPM4, TRPM6, TRPM7, TRPV3, TRPV4, TRPV5, TRPV6

Column: Table_1.docx-0-TRP
Genes (20): MCOLN1, MCOLN2, MCOLN3, TRPA1, TRPC3, TRPC4, TRPC5, TRPC6, TRPM2, TRPM3, TRPM4, TRPM5, TRPM7, TRPM8, TRPV1, TRPV2, TRPV3, TRPV4, TRPV5, TRPV6
